Paper: PMC11841355
Source: Rummagene, which extracts columns of genes from supplementary tables. Genes are given as human symbols even where the study used another organism, and not in the table's order.

Column: 13045_2025_Article_1671.nxml-Table_1-Interacting_protein
Genes (34): AIFM1, AQP2, ARIH1, BRI3BP, CIP2A, CREB1, EGFR, FABP5, FBXW7, FOXM1, IGF2BP2, KLHL15, KRAS, MAP2K1, MAP2K6, MARCKS, MYH9, NIPSNAP1, OTUD4, PAF1, PPP1CA, RUNX1, SET, SHPRH, SMO, SQLE, SRSF3, STAT3, STK38, TALDO1, USP22, VDAC1, WTAP, YY1
